Paper: PMC11150407 (part 34 of 37)
Gene lists read by software from the paper's tables and supplementary files (Rummagene). Names were converted to human gene symbols, whatever the organism studied; row order is not kept.

Column: 41467_2024_48953_MOESM6_ESM.xlsx-Table_S3-5-Unnamed_416
Genes (17): AATF, AP2B1, CHAT, CST4, CYTIP, GIP, GMPPA, GNB2, IRF1, MSMO1, OR4F16, PSMD14, RPS23, RPS6KA2, RRM2, SLC4A9, UBE2E3

Column: 41467_2024_48953_MOESM6_ESM.xlsx-Table_S3-5-Unnamed_417
Genes (17): CDK11A, CHD9, CYP46A1, GK2, GMPPB, HINT1, ITM2B, MAPK3, MMRN1, NUP35, OPN1MW, OR4F15, PTHLH, RBM38, RPL18A, UBE2E1, UBE2E2

Column: 41467_2024_48953_MOESM6_ESM.xlsx-Table_S3-5-Unnamed_418
Genes (17): ADAR, ATP6V1B1, DEFB115, FAM3C, GNAQ, H2AZ1, IRF2, ITCH, MAN1A2, MUC5B, NUP37, OR4F17, OR51D1, PLB1, POLD4, SCN5A, ZMYM2

Column: 41467_2024_48953_MOESM6_ESM.xlsx-Table_S3-5-Unnamed_419
Genes (17): ABCD3, BNIP2, CAMK2D, CBS, EBP, FGF19, H2AC14, IRF3, LMTK2, MAN1A1, MYOZ2, NUP43, OR4F15, PPP2CA, RPS25, SH3BGRL, UBE2E3

Column: 41467_2024_48953_MOESM6_ESM.xlsx-Table_S3-5-Unnamed_420
Genes (17): ACKR1, ATP6V1B2, CERT1, DEFB114, DPH1, GALNT9, GAN, GNB5, H2AX, MAPK1, MGAT1, NUP107, OR1C1, OXCT1, PDE3B, SUOX, TBP

Column: 41467_2024_48953_MOESM6_ESM.xlsx-Table_S3-5-Unnamed_421
Genes (17): ACKR4, AQP10, CYP11A1, DEFB113, FGF10, KIF26A, NRCAM, OR5K4, PDE3A, POLD1, RPS24, SEC61B, TAF13, TBC1D10A, TIMM8B, TINF2, USF2

Column: 41467_2024_48953_MOESM6_ESM.xlsx-Table_S3-5-Unnamed_422
Genes (16): ACKR3, ATP2A3, CAMK2A, CD55, GNAS, HADH, HTATIP2, IRF7, NEDD4, PDE1C, POLD2, PPP2R3B, TAF1, TAF11, TIMM8A, UBE2E1

Column: 41467_2024_48953_MOESM6_ESM.xlsx-Table_S3-5-Unnamed_423
Genes (16): ACAA1, CANX, CD38, DEFB112, DOCK3, GNB4, KRAS, MUC5B, OR5K3, PDE1B, POLD3, SLC4A1, SNTB1, TAF12, TGFB1, YWHAZ

Column: 41467_2024_48953_MOESM6_ESM.xlsx-Table_S3-5-Unnamed_424
Genes (16): ACKR2, ATP2A2, CA12, CAMK2B, CCR7, DEFB106A, DOCK2, MAN1C1, OR51A4, PDE1A, PLA2G2E, PLAUR, SBK1, TAF10, TRIP12, WEE1

Column: 41467_2024_48953_MOESM6_ESM.xlsx-Table_S3-5-Unnamed_425
Genes (16): CD40LG, DNAL4, DOCK1, EARS2, FCER1G, GALE, ITCH, OR51D1, OR5K2, PDGFRA, PLA2G2F, RPS16, SLC4A2, SSRP1, TOMM70, WEE2

Column: 41467_2024_48953_MOESM6_ESM.xlsx-Table_S3-5-Unnamed_426
Genes (16): ABCC3, CCR6, DEFB110, ERCC4, FBN1, GAMT, H2BC1, MAN1B1, OR1C1, OR5K1, PIK3R5, RPS15, SIPA1, SLC4A3, TGFB2, YWHAZ

Column: 41467_2024_48953_MOESM6_ESM.xlsx-Table_S3-5-Unnamed_427
Genes (16): ATP2A1, CCR5, DYNC1H1, G6PD, GAN, GLYCTK, GNAZ, H3C1, OR2T10, OR5K4, P3H4, PFDN1, PLA2G2D, SLC3A2, TBC1D8, WARS2

Column: 41467_2024_48953_MOESM6_ESM.xlsx-Table_S3-5-Unnamed_428
Genes (15): H2BC9, KIF26A, NQO1, NUP214, OR51A7, OR5K3, OR6M1, PFDN2, PIK3R3, PLA2G2A, PLAAT4, RPS18, SLC4A4, TAF1, TBC1D8

Column: 41467_2024_48953_MOESM6_ESM.xlsx-Table_S3-5-Unnamed_429
Genes (15): CALCB, CYP4A11, ERCC2, MAP4K2, MASP2, NEDD4, NUP210, OR2T11, OR5K2, PFDN4, PIK3R2, PUS1, RPS17, SLC4A5, WAS

Column: 41467_2024_48953_MOESM6_ESM.xlsx-Table_S3-5-Unnamed_430
Genes (16): AP2A2, ARHGEF25, CANX, CAV1, ERCC3, GANC, H2BC3, KRAS, LMO7, MAP4K1, OR2T12, OR5K1, PDE11A, RPS19, SLC4A7, VDAC1

Column: 41467_2024_48953_MOESM6_ESM.xlsx-Table_S3-5-Unnamed_431
Genes (16): CALCA, CD46, GPCPD1, GRM2, HEPH, LILRA1, MTAP, NUP35, NUP37, OR5H15, PFDN5, PIK3R6, RCC1, TRIB2, UTP11, VCAM1

Column: 41467_2024_48953_MOESM6_ESM.xlsx-Table_S3-5-Unnamed_432
Genes (16): ABCD1, AP2A1, ATP6V0A4, CHRDL1, DYNC1H1, GRM1, ITGB3BP, LPIN1, MID1, NUP93, OR5H14, PFDN6, TAF4, TAF9, THPO, TRAIP

Column: 41467_2024_48953_MOESM6_ESM.xlsx-Table_S3-5-Unnamed_433
Genes (16): ABCD2, ACOX3, ATP1B1, B4GALT5, CAMK2G, CD44, ERCC6, FGA, GRM4, H2BC5, MCHR1, POLR3A, PPP2CB, RERE, RPS10, ZDHHC17

Column: 41467_2024_48953_MOESM6_ESM.xlsx-Table_S3-5-Unnamed_434
Genes (13): B4GALT6, BMP1, GRM3, H2BC17, IL17A, JAML, MCHR2, PDGFRL, PLEK, POLR3B, RAC1, SEC31A, TAF6

Column: 41467_2024_48953_MOESM6_ESM.xlsx-Table_S3-5-Unnamed_435
Genes (14): CHPT1, CXADR, DDX21, DEFB129, GNPDA1, GRM6, H2BC15, HCAR3, HRAS, NUP98, PRKCSH, RPS12, STK17B, TAF5

Column: 41467_2024_48953_MOESM6_ESM.xlsx-Table_S3-5-Unnamed_436
Genes (14): ARIH2, CCNE1, CYP24A1, DEFB128, EEF2K, FGB, GRM5, LDB3, NUP107, PIKFYVE, POLR3C, RPS11, TAF4, USP11

Column: 41467_2024_48953_MOESM6_ESM.xlsx-Table_S3-5-Unnamed_437
Genes (14): ACOX2, ATP6V1C1, BAMBI, CALCR, DEFB127, ERCC6L, FGG, GRM8, HMBS, HSPD1, ICOSLG, NR3C1, NUP37, PLA2R1

Column: 41467_2024_48953_MOESM6_ESM.xlsx-Table_S3-5-Unnamed_438
Genes (14): ACOX1, ATP5MC1, ATP6V0A1, CBL, CD40LG, CNR2, DCTN3, DEFB126, HCAR2, NOS3, NUP107, POLR3D, TGFBI, UBE2H

Column: 41467_2024_48953_MOESM6_ESM.xlsx-Table_S3-5-Unnamed_439
Genes (13): ABCG1, ADD2, ATP6V1C2, CARM1, CD74, DDX23, DEFB125, GRM7, H2BC12, MAPRE1, POLR3F, PTGIR, SEC61A2

Column: 41467_2024_48953_MOESM6_ESM.xlsx-Table_S3-5-Unnamed_440
Genes (14): AP2A2, CNR1, DCTN2, DDX20, DENND4A, LPIN2, MMP3, ORM1, PDPK1, POLR3G, RPS14, RPS4X, SAMHD1, UBE2C

Column: 41467_2024_48953_MOESM6_ESM.xlsx-Table_S3-5-Unnamed_441
Genes (14): ADD3, ATP2B4, CHCHD4, DEFB124, FAF1, FBXW11, H2BC11, LPIN3, NR3C2, OR1F1, POLR3H, SCG5, SKP1, TAS1R1

Column: 41467_2024_48953_MOESM6_ESM.xlsx-Table_S3-5-Unnamed_442
Genes (14): ATP2B3, CRTAM, CYTH4, GLA, GPAT4, H2BC14, IFNA1, LAMB2, NR3C1, NUP188, SCG2, SEC61A1, STAT5A, TAS1R3

Column: 41467_2024_48953_MOESM6_ESM.xlsx-Table_S3-5-Unnamed_443
Genes (13): AP2A1, ATP2B2, ATP6V0A2, H2BC13, IDI1, LAMB1, MAN1C1, POLR3K, SEC61A2, STEAP2, TAS1R2, TRAF3IP2, UBE2F

Column: 41467_2024_48953_MOESM6_ESM.xlsx-Table_S3-5-Unnamed_444
Genes (13): CDA, DCTN1, DEFB123, IVNS1ABP, MAT2A, MMP9, NUDT2, PLAUR, PNLIPRP2, RPS13, SEC61A1, TRHR, UBE2A

Column: 41467_2024_48953_MOESM6_ESM.xlsx-Table_S3-5-Unnamed_445
Genes (13): ABCB4, ATP2B1, DEFB121, EARS2, EPN1, GAB2, INPP1, PI4K2B, PPP2R2A, PTK2B, SLC20A1, TAAR9, TSC2

Column: 41467_2024_48953_MOESM6_ESM.xlsx-Table_S3-5-Unnamed_446
Genes (13): ACVR2B, CRYM, DEFB107A, GAB1, HCCS, HUWE1, IDI2, MED1, NOL3, OR11G2, PI4K2A, POLD4, YWHAZ

Column: 41467_2024_48953_MOESM6_ESM.xlsx-Table_S3-5-Unnamed_447
Genes (12): CD28, EP300, GALT, GH1, GNAI1, MED4, MX1, PLGLB2, POLE, SOD1, TAAR8, UBE2B

Column: 41467_2024_48953_MOESM6_ESM.xlsx-Table_S3-5-Unnamed_448
Genes (13): ACVR2A, CAMK4, CHD9, FGR, GNAI2, NUP205, RAC1, RPL21, RPL22, SGO2, SLC1A4, TAAR5, TYROBP

Column: 41467_2024_48953_MOESM6_ESM.xlsx-Table_S3-5-Unnamed_449
Genes (13): ARIH1, CALR, GH2, GYS1, OR1J4, PASK, PEBP1, PIK3R5, POLD1, RPL21, SGMS2, VCAM1, WEE1

Column: 41467_2024_48953_MOESM6_ESM.xlsx-Table_S3-5-Unnamed_450
Genes (13): ADCY1, ARHGEF7, ARIH2, BMP2, FBLN1, KLHL20, PDE10A, PLD6, PPP2R1B, PTS, RNF103, RPL24, TAAR6

Column: 41467_2024_48953_MOESM6_ESM.xlsx-Table_S3-5-Unnamed_451
Genes (12): CD2, CD55, FBLN5, GNAO1, KLHL21, NUP214, PCSK2, PDE5A, PIK3R4, POLD2, PPP2CB, SGMS1

Column: 41467_2024_48953_MOESM6_ESM.xlsx-Table_S3-5-Unnamed_452
Genes (13): CD5, EFNB3, H2AB1, KRAS, OR1J2, OR2B11, PGGT1B, PIK3R3, POLD3, RPL23, UBE2W, XYLT1, ZBP1

Column: 41467_2024_48953_MOESM6_ESM.xlsx-Table_S3-5-Unnamed_453
Genes (13): ADCY5, BUB3, CCK, CCND1, CD6, OR2AP1, PCSK1, PIK3R2, PLEK, RAC1, UBE2H, UBE2Z, ZNF160

Column: 41467_2024_48953_MOESM6_ESM.xlsx-Table_S3-5-Unnamed_454
Genes (13): AGPAT1, ATP2A3, BUB1, HRAS, OPN1SW, OR1J1, PRL, PRLR, PTTG1, UBE2S, UPF3B, VIM, XYLT2

Column: 41467_2024_48953_MOESM6_ESM.xlsx-Table_S3-5-Unnamed_455
Genes (12): ADCY4, AGPAT2, CD74, CYP1A1, LTB4R, NUP210, RAC2, S1PR1, SUPT4H1, TAAR1, THBS1, UBE2U

Column: 41467_2024_48953_MOESM6_ESM.xlsx-Table_S3-5-Unnamed_456
Genes (12): ADCY3, ATP2A2, CDK17, GSK3B, KIF4B, KLK3, NFYA, PLD2, SLIT3, TAAR2, UBE2C, UPF3A

Column: 41467_2024_48953_MOESM6_ESM.xlsx-Table_S3-5-Unnamed_457
Genes (12): ADCY2, ATP2A1, FBXW11, GSK3A, KIF4A, MAP4K4, MED6, OR8U3, PLD1, RAE1, TES, ZMYM2

Column: 41467_2024_48953_MOESM6_ESM.xlsx-Table_S3-5-Unnamed_458
Genes (11): CCL3L1, CNTRL, CRTAM, ENPEP, GLS, GNA14, MAP4K5, SMAD3, UBE2O, VIP, WDR77

Column: 41467_2024_48953_MOESM6_ESM.xlsx-Table_S3-5-Unnamed_459
Genes (12): ADCY1, ADCY9, AGPAT3, EPS15, GNA15, MED7, NCOR2, OR1E2, POSTN, RALB, TGFB1, UBE2F

Column: 41467_2024_48953_MOESM6_ESM.xlsx-Table_S3-5-Unnamed_460
Genes (12): ADCY5, CTSG, GNA11, KLRD1, MED8, OR1E1, PLD4, PPOX, RYK, SREBF2, UBE2A, ZNF394

Column: 41467_2024_48953_MOESM6_ESM.xlsx-Table_S3-5-Unnamed_461
Genes (12): ADCY4, ADCY8, AGPAT4, AHNAK, ARHGEF16, CCR5, HUWE1, LAMC1, PHF5A, PPP2R1B, TGFB2, ULBP1

Column: 41467_2024_48953_MOESM6_ESM.xlsx-Table_S3-5-Unnamed_462
Genes (12): ADCY3, ADCY7, CAMP, GNA12, HNRNPM, KLRC3, LAMC3, LHFPL6, PLD3, SERPINE1, UBE2B, UBE2K

Column: 41467_2024_48953_MOESM6_ESM.xlsx-Table_S3-5-Unnamed_463
Genes (12): ADCY6, AGPAT5, GNA13, IDH2, NOLC1, NUP93, OR10AG1, OR1I1, PAG1, PLAAT2, TYROBP, ULBP3

Column: 41467_2024_48953_MOESM6_ESM.xlsx-Table_S3-5-Unnamed_464
Genes (12): ADCY2, ARID5A, ATP6V1G1, GHR, GLS, GNG2, HNRNPK, MAPK3, PIK3R6, SHISA5, ULBP2, VCAM1

Column: 41467_2024_48953_MOESM6_ESM.xlsx-Table_S3-5-Unnamed_465
Genes (12): ADCY9, CHST12, GNG4, HGF, KLHL20, NOS1, NPBWR1, POLR3A, RANBP2, SGPL1, UBE2A, UBE2M

Column: 41467_2024_48953_MOESM6_ESM.xlsx-Table_S3-5-Unnamed_466
Genes (12): ADCY8, CPT2, GNG3, HNRNPL, HUWE1, INHBA, KLHL21, MAPK1, MKNK1, MYB, NPM1, RAF1

Column: 41467_2024_48953_MOESM6_ESM.xlsx-Table_S3-5-Unnamed_467
Genes (12): ADCY7, ATP6V1G2, GNG5, GRK5, KLHL20, MMUT, MXI1, PDE6B, POLR3B, SMAD7, UBE2N, UBE2W

Column: 41467_2024_48953_MOESM6_ESM.xlsx-Table_S3-5-Unnamed_468
Genes (11): ADCY6, ATP6V0E1, CDK20, DOK1, GNG8, LSS, NOS2, NPBWR2, NUP98, SDCBP, UBE2Z

Column: 41467_2024_48953_MOESM6_ESM.xlsx-Table_S3-5-Unnamed_469
Genes (12): ATP6V1G3, CD86, CKAP4, FOLH1, GNG2, IRAK1, MYC, NUP85, PDE6A, POLR3C, SGPP2, UBE2S

Column: 41467_2024_48953_MOESM6_ESM.xlsx-Table_S3-5-Unnamed_470
Genes (11): ALOX5, ATP6V0E2, GPER1, NKX2-1, OR5M11, PDIA5, POLR3D, RELA, SGPP1, TMX3, UBE2U

Column: 41467_2024_48953_MOESM6_ESM.xlsx-Table_S3-5-Unnamed_471
Genes (11): CD81, FAS, GNG4, GNG7, KIF4B, NFYB, OR4F21, PLAAT3, POLR3E, PRPF6, S100A11

Column: 41467_2024_48953_MOESM6_ESM.xlsx-Table_S3-5-Unnamed_472
Genes (11): CD80, ECT2, FGF18, GALC, GPLD1, KIF4A, KLRD1, NFYC, OR5M10, POLR3F, ST3GAL5

Column: 41467_2024_48953_MOESM6_ESM.xlsx-Table_S3-5-Unnamed_473
Genes (11): AIPL1, ASB14, GNG3, JUND, OR1D5, OXA1L, POMC, RANBP1, RPL26, ST3GAL6, UBE2O

Column: 41467_2024_48953_MOESM6_ESM.xlsx-Table_S3-5-Unnamed_474
Genes (11): ALDH3A2, AP2B1, ASB15, GNAT3, NCOR2, NUP88, OR1D4, POLR3G, STEAP2, TIAM2, TSPYL1

Column: 41467_2024_48953_MOESM6_ESM.xlsx-Table_S3-5-Unnamed_475
Genes (11): GLB1, GNG5, HSPA1A, LOX, OR1D2, PACS1, PDE7A, ST3GAL1, UBE2K, UBE3A, WNT10A

Column: 41467_2024_48953_MOESM6_ESM.xlsx-Table_S3-5-Unnamed_476
Genes (10): CDHR5, GNG8, HCK, OR10AD1, PLA2G10, PRKCD, ST3GAL2, UBE2M, UBE3B, ZSCAN25

Column: 41467_2024_48953_MOESM6_ESM.xlsx-Table_S3-5-Unnamed_477
Genes (11): FAIM, FBN1, GIP, GNG7, HNRNPF, MVD, PPP2CA, PVR, RAF1, ST13, ST3GAL3

Column: 41467_2024_48953_MOESM6_ESM.xlsx-Table_S3-5-Unnamed_478
Genes (10): ASB12, FDFT1, GNAT1, GREM2, H3C15, MATN3, POLR3H, PRKCE, TRIB3, UBE2N

Column: 41467_2024_48953_MOESM6_ESM.xlsx-Table_S3-5-Unnamed_479
Genes (10): CD86, CLOCK, GNAT2, LPL, OR4F17, PRKCB, RPL28, SPCS3, ST3GAL4, UBE3C

Column: 41467_2024_48953_MOESM6_ESM.xlsx-Table_S3-5-Unnamed_480
Genes (11): ASB13, HNRNPC, MVK, OR4F15, OTUD5, PRKCA, PROK2, RELA, SELENOI, SLC2A1, SPCS2

Column: 41467_2024_48953_MOESM6_ESM.xlsx-Table_S3-5-Unnamed_481
Genes (11): ACKR1, ASB18, CD83, CD86, CEL, COPB1, GPR137B, HNRNPD, PROK1, SPCS1, VAC14

Column: 41467_2024_48953_MOESM6_ESM.xlsx-Table_S3-5-Unnamed_482
Genes (11): ACADVL, ACKR4, ASB16, CHRNA5, EHD1, FZD2, LTBP2, NR1D1, RELA, RPL27, SEMG1

Column: 41467_2024_48953_MOESM6_ESM.xlsx-Table_S3-5-Unnamed_483
Genes (11): ACKR3, ASB17, CANX, ETS2, HCFC2, MASP1, MCAT, PLA2G1B, POLR3K, PRKCH, PRUNE2

Column: 41467_2024_48953_MOESM6_ESM.xlsx-Table_S3-5-Unnamed_484
Genes (11): CD81, FZD1, HMGCR, KIF5A, KRAS, PAFAH2, PRRC2B, PSG11, STRN3, TARS2, TCEA1

Column: 41467_2024_48953_MOESM6_ESM.xlsx-Table_S3-5-Unnamed_485
Genes (11): ACKR2, CD80, FOSL2, HDGF, MSMO1, PAK2, PRKCG, RELB, RGS5, RPL29, SQLE

Column: 41467_2024_48953_MOESM6_ESM.xlsx-Table_S3-5-Unnamed_486
Genes (11): ASB14, BCAN, CNN1, FBL, FZD4, GHRL, HMGCL, OR1C1, PAK1, RAN, SQLE

Column: 41467_2024_48953_MOESM6_ESM.xlsx-Table_S3-5-Unnamed_487
Genes (11): ACKR5, ASB10, ASB15, CCND3, LAMA2, OXCT1, PPT2, RGS4, SAA1, WNT10B, ZNF157

Column: 41467_2024_48953_MOESM6_ESM.xlsx-Table_S3-5-Unnamed_488
Genes (11): ASB11, ATP6V0D2, CDIPT, GPR183, ITPA, LAMA5, RGS2, SF3B5, TAF1C, UBE3A, WNT10A

Column: 41467_2024_48953_MOESM6_ESM.xlsx-Table_S3-5-Unnamed_489
Genes (10): ABCD1, ATP2A3, CCND2, FZD3, HOXB3, KIF5C, NUP42, PPT1, UBE3B, ZNF398

Column: 41467_2024_48953_MOESM6_ESM.xlsx-Table_S3-5-Unnamed_490
Genes (11): ASB12, ATP2A2, GNE, HSF1, KIF5B, NUP205, NUP58, PRKCD, PTP4A1, RPP38, SCARB1

Column: 41467_2024_48953_MOESM6_ESM.xlsx-Table_S3-5-Unnamed_491
Genes (9): ABCC9, CCND1, CD44, FZD6, INPPL1, LAMA1, LIPT2, SMC4, ZNF155

Column: 41467_2024_48953_MOESM6_ESM.xlsx-Table_S3-5-Unnamed_492
Genes (10): ATP2A1, CAV1, DCP2, ELK1, FZD5, GNS, MICA, PERP, SF3B6, UBE3C

Column: 41467_2024_48953_MOESM6_ESM.xlsx-Table_S3-5-Unnamed_493
Genes (10): ASB13, EPRS1, FEN1, FZD8, INS, LIMK2, MICB, NLRP3, SF3B3, SMC5

Column: 41467_2024_48953_MOESM6_ESM.xlsx-Table_S3-5-Unnamed_494
Genes (10): ADH6, ASB18, AXIN2, CBL, FKBP14, FZD7, NLRP1, PDIA3, PLAC8, RRN3

Column: 41467_2024_48953_MOESM6_ESM.xlsx-Table_S3-5-Unnamed_495
Genes (10): ADH7, AP2A2, CARD11, ETV5, GRM2, H2AC6, IER3, NUP160, PRKCE, ZNF154

Column: 41467_2024_48953_MOESM6_ESM.xlsx-Table_S3-5-Unnamed_496
Genes (10): ADH4, ASB16, CD96, FDPS, FZD9, GRM1, NUP188, SF3B4, TGFBR3, TPI1

Column: 41467_2024_48953_MOESM6_ESM.xlsx-Table_S3-5-Unnamed_497
Genes (9): ADH5, AP2A1, ASB17, BPTF, CARD9, CLK1, GRM4, MAML3, PRKCB

Column: 41467_2024_48953_MOESM6_ESM.xlsx-Table_S3-5-Unnamed_498
Genes (10): DESI2, GRM3, HERPUD1, KIF22, KIF5A, NUP62, PRKCA, PRSS16, RPL11, VCAN

Column: 41467_2024_48953_MOESM6_ESM.xlsx-Table_S3-5-Unnamed_499
Genes (10): BMP4, GRM6, HMOX1, NFATC3, OR5P3, PAK2, RAP1GAP2, SMAD1, XPO1, ZNF394

Column: 41467_2024_48953_MOESM6_ESM.xlsx-Table_S3-5-Unnamed_500
Genes (10): ACTA2, CYBB, GRM5, HMOX2, MAML2, MR1, OR5P2, PAK1, PAX4, PPP2CB

Column: 41467_2024_48953_MOESM6_ESM.xlsx-Table_S3-5-Unnamed_501
Genes (10): ASB10, CST3, CYBA, CYBB, DHRS4L2, GRM8, PNOC, RBL1, RPL10, ZEB2

Column: 41467_2024_48953_MOESM6_ESM.xlsx-Table_S3-5-Unnamed_502
Genes (9): ACTA1, ASB11, CNR2, ITPKB, KIF23, NR4A2, PRKCQ, SERP1, SERPINE1

Column: 41467_2024_48953_MOESM6_ESM.xlsx-Table_S3-5-Unnamed_503
Genes (10): CCNA2, CGA, ELF3, GRM7, KIF18A, KIF5C, REL, RPL13, RPL18A, TRIO

Column: 41467_2024_48953_MOESM6_ESM.xlsx-Table_S3-5-Unnamed_504
Genes (9): CNR1, CREB1, CUX1, IL6, KIF5B, LIPT1, MAML1, OR1G1, PRPF8

Column: 41467_2024_48953_MOESM6_ESM.xlsx-Table_S3-5-Unnamed_505
Genes (9): ADA, CXCR4, EGF, KIF2B, PSPC1, RABEP2, RPL12, RXFP1, TPI1

Column: 41467_2024_48953_MOESM6_ESM.xlsx-Table_S3-5-Unnamed_506
Genes (10): AMACR, HNRNPU, ITK, KIF2A, NCOR1, OR11G2, RAC1, RAE1, RBL2, RXFP2

Column: 41467_2024_48953_MOESM6_ESM.xlsx-Table_S3-5-Unnamed_507
Genes (10): BTG3, CD8B, COL7A1, DDAH2, DLAT, GRPR, MICA, NCOR2, OR1J4, PARN

Column: 41467_2024_48953_MOESM6_ESM.xlsx-Table_S3-5-Unnamed_508
Genes (10): ADARB1, ADI1, BTG1, FGFR1, HRAS, MICB, MKRN1, MYH9, OR1J2, RXFP3

Column: 41467_2024_48953_MOESM6_ESM.xlsx-Table_S3-5-Unnamed_509
Genes (10): CARD11, CCK, CD8A, CYP11B2, HNRNPR, IRF9, NFYA, RXFP4, SRPRB, YTHDC2

Column: 41467_2024_48953_MOESM6_ESM.xlsx-Table_S3-5-Unnamed_510
Genes (10): ABR, CD96, CHI3L1, CLTC, OR1J1, PAH, RPS4Y1, SELL, TAB2, TGFB1

Column: 41467_2024_48953_MOESM6_ESM.xlsx-Table_S3-5-Unnamed_511
Genes (9): CPSF6, CYP11B1, DEPDC1B, IDI1, IL7R, KIR2DL1, PPP3R1, SRP72, UBE2R2

Column: 41467_2024_48953_MOESM6_ESM.xlsx-Table_S3-5-Unnamed_512
Genes (10): CLP1, GALR3, GART, GUCY1B1, KDM5C, KIR2DL2, KLHDC3, MAML3, RIGI, UBA3

Column: 41467_2024_48953_MOESM6_ESM.xlsx-Table_S3-5-Unnamed_513
Genes (10): ADCY1, CCL4L2, GALR2, GSK3A, KIF22, LDHB, LIG1, MOCS1, NUP85, UBA2

Column: 41467_2024_48953_MOESM6_ESM.xlsx-Table_S3-5-Unnamed_514
Genes (10): CPSF4, CSRP3, GALR1, KIF2C, MAML2, MGLL, NPR3, NUP153, POGK, TGS1

Column: 41467_2024_48953_MOESM6_ESM.xlsx-Table_S3-5-Unnamed_515
Genes (10): CGA, CYBB, LIG4, MAML1, MOCS2, PABPN1, TERT, TNFAIP6, TRIAP1, UBA1

Column: 41467_2024_48953_MOESM6_ESM.xlsx-Table_S3-5-Unnamed_516
Genes (10): ADCY5, CCL25, CYBA, GPI, LAMC1, LTBP4, MYC, TAB2, TIMP2, TSC2

Column: 41467_2024_48953_MOESM6_ESM.xlsx-Table_S3-5-Unnamed_517
Genes (10): ADCY4, ANXA1, CIC, CSF2RB, GCG, ISG15, NR2C2AP, SAE1, TNFAIP3, TPH2

Column: 41467_2024_48953_MOESM6_ESM.xlsx-Table_S3-5-Unnamed_518
Genes (9): ADCY3, BRD3, CCL23, DDX43, ERN1, KIF23, NRBF2, RASGRP2, TPH1

Column: 41467_2024_48953_MOESM6_ESM.xlsx-Table_S3-5-Unnamed_519
Genes (10): CCL22, ETS2, GPT, LAPTM5, NUP155, OR1I1, RPL15, SH3KBP1, SLC40A1, XK

Column: 41467_2024_48953_MOESM6_ESM.xlsx-Table_S3-5-Unnamed_520
Genes (10): ADCY2, CCL21, CSAD, CXCL1, ISG20, KLHL13, NR4A1, PPIA, RNF125, RPL14

Column: 41467_2024_48953_MOESM6_ESM.xlsx-Table_S3-5-Unnamed_521
Genes (10): ADCY9, CCL20, CREB1, DHRS7, DNAJB11, LDHC, RASGRP1, RASGRP3, RPL17, TNFAIP2

Column: 41467_2024_48953_MOESM6_ESM.xlsx-Table_S3-5-Unnamed_522
Genes (10): ADCY8, CCNB2, ELMO1, KIF2B, LDHB, NFIC, NID2, NUP88, RASGRP2, TACR3

Column: 41467_2024_48953_MOESM6_ESM.xlsx-Table_S3-5-Unnamed_523
Genes (10): ADCY7, CCNB1, CLDND1, CXCL6, KIF2A, LDHA, NR4A1, RPL19, TACR1, TGFBI

Column: 41467_2024_48953_MOESM6_ESM.xlsx-Table_S3-5-Unnamed_524
Genes (10): ADCY6, CD8B, DAPP1, DPP4, FAU, GCHFR, PALM, SF3B1, TACR2, TK1

Column: 41467_2024_48953_MOESM6_ESM.xlsx-Table_S3-5-Unnamed_525
Genes (10): CDKN1B, FUT4, GNG2, KLRC1, MKRN1, OR1N2, RASGRP1, RPL18, STAM2, TK2

Column: 41467_2024_48953_MOESM6_ESM.xlsx-Table_S3-5-Unnamed_526
Genes (10): CD8A, G0S2, GNG4, HEBP1, NDUFA12, OR1N1, PMAIP1, RAF1, SF3B2, UBC

Column: 41467_2024_48953_MOESM6_ESM.xlsx-Table_S3-5-Unnamed_527
Genes (10): AOAH, GNG3, GRK5, KIF3C, KLRC2, OR5V1, RNF111, RPL26L1, TPK1, UBE2R2

Column: 41467_2024_48953_MOESM6_ESM.xlsx-Table_S3-5-Unnamed_528
Genes (10): AOX1, GNAT3, KIF3B, KLB, MGLL, MOCOS, PRODH, PRSS23, UBA3, ZNF143

Column: 41467_2024_48953_MOESM6_ESM.xlsx-Table_S3-5-Unnamed_529
Genes (10): AGMAT, BDKRB2, CCL28, GNG5, HSPA9, KYAT1, LYST, RPL41, UBA2, UBB

Column: 41467_2024_48953_MOESM6_ESM.xlsx-Table_S3-5-Unnamed_530
Genes (10): CASP1, CCL27, DHRS3, GNG8, GUCA1A, HSPA5, KIF3A, NUP160, PRKCD, TAB3

Column: 41467_2024_48953_MOESM6_ESM.xlsx-Table_S3-5-Unnamed_531
Genes (9): ADM, DACT1, DHRS4, GNG7, KIF2C, LMNA, MMP2, PPP1R2, ZNF141

Column: 41467_2024_48953_MOESM6_ESM.xlsx-Table_S3-5-Unnamed_532
Genes (10): GNLY, HADHB, HSPA8, KHSRP, KLRC1, MBTPS1, MYC, OR1M1, UBA1, ZNF383

Column: 41467_2024_48953_MOESM6_ESM.xlsx-Table_S3-5-Unnamed_533
Genes (9): GATM, GNAT1, HSPA2, NAMPT, OR2AG1, PTGIS, TAB2, TATDN2, ZNF382

Column: 41467_2024_48953_MOESM6_ESM.xlsx-Table_S3-5-Unnamed_534
Genes (10): CDK11B, DHRS9, GNAT2, MT3, OPN1LW, PAK2, RNF139, SH3GL2, TAB1, ZNF140

Column: 41467_2024_48953_MOESM6_ESM.xlsx-Table_S3-5-Unnamed_535
Genes (10): HADHA, HSPA5, IL7R, KIF5B, NCSTN, NR1D1, OPRM1, OR2AG2, SLC17A7, TCF7L1

Column: 41467_2024_48953_MOESM6_ESM.xlsx-Table_S3-5-Unnamed_536
Genes (10): BRD8, COXFA4L2, FGF20, FZD2, KLHL13, NPSR1, PRKCA, RPS3A, SMURF2, TAF13

Column: 41467_2024_48953_MOESM6_ESM.xlsx-Table_S3-5-Unnamed_537
Genes (10): ANGPTL4, BANF1, CAD, FZD1, MCF2, NR1D2, RASGRP3, RPS6, SMURF1, URB2

Column: 41467_2024_48953_MOESM6_ESM.xlsx-Table_S3-5-Unnamed_538
Genes (10): DAPK1, FZD4, IL2, OR1L8, PLCL2, PPP2R5C, RAE1, RASGRP2, RPL3L, TKT

Column: 41467_2024_48953_MOESM6_ESM.xlsx-Table_S3-5-Unnamed_539
Genes (10): ALOX5AP, DAPP1, FZD3, GCHFR, H2AC4, IL5, OR1L6, PPP2R5B, TAP1, ZNF37A

Column: 41467_2024_48953_MOESM6_ESM.xlsx-Table_S3-5-Unnamed_540
Genes (10): CLK1, FARSB, FGF23, FZD6, MOB3A, NDUFA12, OR1L4, PPP2R5E, RASGRP1, SOD3

Column: 41467_2024_48953_MOESM6_ESM.xlsx-Table_S3-5-Unnamed_541
Genes (10): EPOR, FZD5, GPR4, H2AC7, IL4, KIF3C, NDUFA13, PPP2R5D, RAB31, ZNF138

Column: 41467_2024_48953_MOESM6_ESM.xlsx-Table_S3-5-Unnamed_542
Genes (10): ERCC1, FARSA, FGF22, FZD8, GRP, IRF1, KIF3B, OR1L3, PJA1, STIM1

Column: 41467_2024_48953_MOESM6_ESM.xlsx-Table_S3-5-Unnamed_543
Genes (10): DNM1, FZD7, H2AC6, KIF3A, NDUFA10, NFKBIA, OR1L1, PSAT1, PTHLH, ZNF136

Column: 41467_2024_48953_MOESM6_ESM.xlsx-Table_S3-5-Unnamed_544
Genes (9): FZD9, IL6, NDUFA11, OR5T3, PPP2R5A, SLC30A7, TRAFD1, WEE1, ZNF135

Column: 41467_2024_48953_MOESM6_ESM.xlsx-Table_S3-5-Unnamed_545
Genes (9): ALDH1A3, ATP6V0C, COL2A1, DNM2, IL6R, IL9, MCEE, OR5T2, RPL5

Column: 41467_2024_48953_MOESM6_ESM.xlsx-Table_S3-5-Unnamed_546
Genes (9): ATP6V0B, DDIT4, JMY, NAMPT, NEDD4L, OR5T1, PLXNB2, RPL6, TAPBP

Column: 41467_2024_48953_MOESM6_ESM.xlsx-Table_S3-5-Unnamed_547
Genes (10): ADTRP, COL8A2, DNM3, GPAT2, IRF4, OR1G1, PLCB4, POM121, SH3GL2, SYT2

Column: 41467_2024_48953_MOESM6_ESM.xlsx-Table_S3-5-Unnamed_548
Genes (10): ACKR4, ADAM8, CKB, ELK1, IRAK4, MMRN1, PJA2, PLCB2, SYT1, ZNF133

Column: 41467_2024_48953_MOESM6_ESM.xlsx-Table_S3-5-Unnamed_549
Genes (9): ACKR3, FAM8A1, HBEGF, HIF1A, IFNG, NFKBIB, NUP133, RPL31, SLC30A6

Column: 41467_2024_48953_MOESM6_ESM.xlsx-Table_S3-5-Unnamed_550
Genes (10): CSGALNACT2, GRPR, GTF2I, NFKBIA, PDE3B, PDE5A, PJA1, RGR, RPL3, SLC30A5

Column: 41467_2024_48953_MOESM6_ESM.xlsx-Table_S3-5-Unnamed_551
Genes (9): AKT1S1, CSGALNACT1, CYCS, IL3, NFIX, NUP153, PLCB3, RPL4, SPRY1

Column: 41467_2024_48953_MOESM6_ESM.xlsx-Table_S3-5-Unnamed_552
Genes (10): ABR, BLMH, CYBB, GSR, IRF7, PHLDB2, PLCB1, RPL30, SSBP2, TAPBP

Column: 41467_2024_48953_MOESM6_ESM.xlsx-Table_S3-5-Unnamed_553
Genes (10): CCL11, CKM, CSF2, CYBA, GALR3, GH1, NFKBIE, RBM25, RPL32, TRIB3

Column: 41467_2024_48953_MOESM6_ESM.xlsx-Table_S3-5-Unnamed_554
Genes (10): CSF1, DIO1, GALR2, GRP, IL2, MVK, NFKBIE, NUP155, PSMD11, RPL35

Column: 41467_2024_48953_MOESM6_ESM.xlsx-Table_S3-5-Unnamed_555
Genes (10): CAMK2D, CXCL8, GSS, ITGA2B, MLST8, OR1K1, PJA2, PSMD10, RPL34, SUPT5H

Column: 41467_2024_48953_MOESM6_ESM.xlsx-Table_S3-5-Unnamed_556
Genes (10): ABCB1, COLEC12, DIO2, GALR1, GPR132, IL5, NEDD4L, PDIA6, PSMD13, TCEAL1

Column: 41467_2024_48953_MOESM6_ESM.xlsx-Table_S3-5-Unnamed_557
Genes (10): AHR, AVEN, DIO3, EIF2S1, EPRS1, GRK2, GSK3B, IRF1, JUNB, LAMA4

Column: 41467_2024_48953_MOESM6_ESM.xlsx-Table_S3-5-Unnamed_558
Genes (10): CAMK2B, CGA, CXCL9, GSK3A, H2BC21, KERA, NUP50, OR2AE1, PHAX, TNF

Column: 41467_2024_48953_MOESM6_ESM.xlsx-Table_S3-5-Unnamed_559
Genes (9): ATOSB, CCL25, FARS2, GH2, HMGCR, PDIA5, PSAT1, PSMD12, RHO

Column: 41467_2024_48953_MOESM6_ESM.xlsx-Table_S3-5-Unnamed_560
Genes (10): AP3M2, CSNK1A1, CSPG5, FGF18, GAST, IL7, RPL9, THBS2, TNFAIP8, YWHAB

Column: 41467_2024_48953_MOESM6_ESM.xlsx-Table_S3-5-Unnamed_561
Genes (10): ABLIM1, ANXA1, BCL2A1, CBS, CCL19, CSPG4, DCAF1, FGF17, IL6, RPL7

Column: 41467_2024_48953_MOESM6_ESM.xlsx-Table_S3-5-Unnamed_562
Genes (10): CCL17, CCL23, CREB1, NOP2, POLD3, PSMD14, RPEL1, RPL8, TNIP2, ZFP36

Column: 41467_2024_48953_MOESM6_ESM.xlsx-Table_S3-5-Unnamed_563
Genes (10): BNIP2, CCL16, CCL22, FGF16, ILK, IRF4, NUP62, PAPSS1, SLC39A8, UBA7

Column: 41467_2024_48953_MOESM6_ESM.xlsx-Table_S3-5-Unnamed_564
Genes (9): CCL21, HGS, IRF5, LCLAT1, PCDHGC3, RAB29, RPL37, TNFAIP3, UBA6

Column: 41467_2024_48953_MOESM6_ESM.xlsx-Table_S3-5-Unnamed_565
Genes (10): CCL20, CD8B, LDLR, NRCAM, NUP54, OR5AS1, PAPSS2, RPL36, SLC3A2, UBA5

Column: 41467_2024_48953_MOESM6_ESM.xlsx-Table_S3-5-Unnamed_566
Genes (10): AGT, CGN, FGF19, HMGB1, IRF2, LDLR, MAP2K2, MAPK7, PIK3R3, RPL39

Column: 41467_2024_48953_MOESM6_ESM.xlsx-Table_S3-5-Unnamed_567
Genes (9): BRAF, CHPF2, FGFR1, IRF3, MAP2K1, PIK3R2, PPP1CA, RPL38, STK4

Column: 41467_2024_48953_MOESM6_ESM.xlsx-Table_S3-5-Unnamed_568
Genes (8): CXCL5, IRF8, JUNB, KCNAB1, MTNR1B, OR1N2, PHKB, SRPRB

Column: 41467_2024_48953_MOESM6_ESM.xlsx-Table_S3-5-Unnamed_569
Genes (8): CASP9, FGF10, FRMD4B, IRF9, OBSCN, OR1N1, PGD, ZNF124

Column: 41467_2024_48953_MOESM6_ESM.xlsx-Table_S3-5-Unnamed_570
Genes (9): APBB1IP, BCL2L1, CASP6, H3-3A, IRF6, MTNR1A, SYNJ2, TAF4B, UBE2Q2

Column: 41467_2024_48953_MOESM6_ESM.xlsx-Table_S3-5-Unnamed_571
Genes (9): ERF, FGFR4, IRF7, MKNK1, NCOR1, OR2L13, SSR3, SYNJ1, UBE2Q1

Column: 41467_2024_48953_MOESM6_ESM.xlsx-Table_S3-5-Unnamed_572
Genes (9): CASP4, IAPP, KAT2B, MADCAM1, MFGE8, MYOM2, PGP, PSMD11, SSR4

Column: 41467_2024_48953_MOESM6_ESM.xlsx-Table_S3-5-Unnamed_573
Genes (9): A1CF, BLNK, ERBB2, FGFR3, IRS1, LTB4R2, MOCS3, NCOR2, PSMD10

Column: 41467_2024_48953_MOESM6_ESM.xlsx-Table_S3-5-Unnamed_574
Genes (8): ADM2, CASP2, CBFB, FGFR2, KAT2A, NCOR1, PSMD13, TM7SF2

Column: 41467_2024_48953_MOESM6_ESM.xlsx-Table_S3-5-Unnamed_575
Genes (9): CASP3, GSK3B, IRS2, JAML, KAT2B, MGLL, PLXNB1, TPO, TSG101

Column: 41467_2024_48953_MOESM6_ESM.xlsx-Table_S3-5-Unnamed_576
Genes (9): ATP6V1A, CCL28, CSH1, CXADR, ECT2, GSK3A, NCOR2, PF4, POLR3GL

Column: 41467_2024_48953_MOESM6_ESM.xlsx-Table_S3-5-Unnamed_577
Genes (9): ATP6V1D, CASP1, CCL27, CHRM3, HMGCS2, IL5RA, KAT2A, PDPK1, PSMD12

Column: 41467_2024_48953_MOESM6_ESM.xlsx-Table_S3-5-Unnamed_578
Genes (9): CLTC, DGKH, HMGCS1, IGL, IL15RA, LRRFIP1, RARB, TM7SF2, YWHAB

Column: 41467_2024_48953_MOESM6_ESM.xlsx-Table_S3-5-Unnamed_579
Genes (8): ADM, APOA2, CHRM4, DCAF1, FGF5, MACROH2A1, PXN, RARA

Column: 41467_2024_48953_MOESM6_ESM.xlsx-Table_S3-5-Unnamed_580
Genes (8): APOA5, CALCA, CLTA, DGKG, PSMD14, S100B, SLCO2B1, YWHAZ

Column: 41467_2024_48953_MOESM6_ESM.xlsx-Table_S3-5-Unnamed_581
Genes (9): APOA4, BAG1, CHRM1, OR1M1, SH3KBP1, SOD1, UBA7, ZAP70, ZNF599

Column: 41467_2024_48953_MOESM6_ESM.xlsx-Table_S3-5-Unnamed_582
Genes (9): APOA1, BAG2, CHRM2, NR4A1, OR2AG1, RPS6KB2, SOD2, UBA6, ZNF114

Column: 41467_2024_48953_MOESM6_ESM.xlsx-Table_S3-5-Unnamed_583
Genes (8): CORT, DGKE, GAL3ST1, OPN1LW, RFC5, UBA5, UBC, ZNF597

Column: 41467_2024_48953_MOESM6_ESM.xlsx-Table_S3-5-Unnamed_584
Genes (8): DGKD, ERCC2, GPX4, IPPK, OR2AG2, TNFAIP3, UBB, ZNF596

Column: 41467_2024_48953_MOESM6_ESM.xlsx-Table_S3-5-Unnamed_585
Genes (8): AMD1, CHRM5, NPPA, NPSR1, PIK3R4, TAF9, XCL1, ZNF112

Column: 41467_2024_48953_MOESM6_ESM.xlsx-Table_S3-5-Unnamed_586
Genes (9): ATP6V1F, CDKN2B, DGKB, HMMR, KRAS, LTB, PIK3R3, TXNRD1, ZNF595

Column: 41467_2024_48953_MOESM6_ESM.xlsx-Table_S3-5-Unnamed_587
Genes (9): ATP6V1H, CFLAR, CYP3A4, DDIT3, HMGB1, MCF2, NR1I2, OR5AR1, TRIB3

Column: 41467_2024_48953_MOESM6_ESM.xlsx-Table_S3-5-Unnamed_588
Genes (8): ASNS, CYP3A5, DGKA, LTA, OR1L8, PIK3R2, SH3GL2, ZNF350

Column: 41467_2024_48953_MOESM6_ESM.xlsx-Table_S3-5-Unnamed_589
Genes (9): ADAR, DCTN6, ELL, FGD1, MTM1, NCBP2, OR1L6, PA2G4, PFDN4

Column: 41467_2024_48953_MOESM6_ESM.xlsx-Table_S3-5-Unnamed_590
Genes (8): CYP3A7, DCTN3, FGD2, KIDINS220, KRAS, MMP1, PTPN11, RPN1

Column: 41467_2024_48953_MOESM6_ESM.xlsx-Table_S3-5-Unnamed_591
Genes (9): DCTN2, FGD3, GHR, HSPA5, NR1I3, OR1L4, PIP5KL1, VDAC1, ZNF75D

Column: 41467_2024_48953_MOESM6_ESM.xlsx-Table_S3-5-Unnamed_592
Genes (9): CUL4B, DCTN5, FGD4, GPR4, IRAK2, LBR, LTF, MMP2, RPN2

Column: 41467_2024_48953_MOESM6_ESM.xlsx-Table_S3-5-Unnamed_593
Genes (8): CYSLTR2, DCTN4, DNAJC3, NCBP1, OR1L3, RBM8A, UBE2Q2, YBX1

Column: 41467_2024_48953_MOESM6_ESM.xlsx-Table_S3-5-Unnamed_594
Genes (9): BCL6, DCTN1, HSPD1, NUP43, OR1L1, OR1Q1, PLA2G12A, PPP2R5B, SSR1

Column: 41467_2024_48953_MOESM6_ESM.xlsx-Table_S3-5-Unnamed_595
Genes (9): CBL, COL4A1, CYSLTR1, H2BC12L, IL3RA, IRAK3, NR3C1, PLA2G12B, SSR2

Column: 41467_2024_48953_MOESM6_ESM.xlsx-Table_S3-5-Unnamed_596
Genes (9): CDK2, COL4A3, CPT1B, OR4A47, RPS3A, SEC61A1, SEC61A2, TEAD1, UBE2Q1

Column: 41467_2024_48953_MOESM6_ESM.xlsx-Table_S3-5-Unnamed_597
Genes (8): ARHGDIB, BCL2, COL4A2, CPT1A, IRAK1, NUP133, RPS15A, TRPC6

Column: 41467_2024_48953_MOESM6_ESM.xlsx-Table_S3-5-Unnamed_598
Genes (7): CDK1, COL4A5, HMGA1, IDH3G, MAP2K2, MAPK3, ZNF347

Column: 41467_2024_48953_MOESM6_ESM.xlsx-Table_S3-5-Unnamed_599
Genes (9): BNIP2, COL4A4, CYP51A1, EPN1, LAT, PDPK1, PPP2R1B, TRPC7, ZNF589

Column: 41467_2024_48953_MOESM6_ESM.xlsx-Table_S3-5-Unnamed_600
Genes (8): F2R, GH1, HBEGF, IGL, PTK2B, SOS1, TEAD2, UGT1A1

Column: 41467_2024_48953_MOESM6_ESM.xlsx-Table_S3-5-Unnamed_601
Genes (8): ADSL, BNIP3, CDKN1B, MAP2K1, NFAT5, NUP50, SEC61A1, TEAD3

Column: 41467_2024_48953_MOESM6_ESM.xlsx-Table_S3-5-Unnamed_602
Genes (9): CCL11, GGPS1, NUP54, OR5B21, S100B, TRAT1, TRB, VHL, ZNF587

Column: 41467_2024_48953_MOESM6_ESM.xlsx-Table_S3-5-Unnamed_603
Genes (9): AKT1S1, BPGM, CDKN1A, CHCHD2, NLGN1, TEAD4, TRAT1, TRPC3, YWHAZ

Column: 41467_2024_48953_MOESM6_ESM.xlsx-Table_S3-5-Unnamed_604
Genes (7): ADRA2C, GRP, ITPR2, MAPK6, PAPPA2, PKM, ZNF586
